Source: Rummagene, which extracts columns of genes from supplementary tables. Genes are given as human symbols even where the study used another organism, and not in the table's order.

Genes (420): CWC25, TNFAIP2, SERPINB2, RNASE6, AADAT, GOLGA4, GOLGA8F, MCFD2, CCNT2, MBP, P3H2, KLHL29, CHST12, PDCD10, FRMD4B, RBM14, CLIC4, BTG2, RNF11, LYPLA1, STAT1, DHFR2, FEM1A, GNG5, FZD6, DNAJB4, PEX2, MRPL33, GSTZ1, SPOPL, MYBL1, ZFPM2, C8orf82, CDC7, PTGR3, LILRB1, VPS13C, ATP5F1E, PFN2, AKR7A3, FLVCR1, GPCPD1, ABL2, AGTRAP, PPM1B, ATF4, CALD1, BLOC1S6, TNFRSF19, ARMC10, ADI1, UPP1, TOR3A, HSD17B7, KIF16B, DCLRE1C, PCYOX1, GPRC5C, BBIP1, NCKAP1, KLHL28, RAB3IP, ARID4B, LPCAT1, VPS26A, C2orf69, FOXJ2, SLC22A15, HOXB8, ZNF652, ACER3, GPR160, LRIG1, ST3GAL5, HSD17B10, FOXRED2, TNFSF15, CNPY2, CRCP, HLA-DPB1, GPM6A, HECTD2, STING1, TMED4, ZNF430, FGD3, C3orf70, LILRB3, RABIF, ADSS2, TMEM184C, CHN2, TRAPPC6B, PLAC8, KIAA0040, IARS2, METTL21A, ZNF668, C18orf32, TCAF2, SERP1, GORAB, TACC2, GLB1L, DIAPH1, C19orf12, XYLT1, OSBPL9, NCBP2, GBP5, MRPL30, SRF, MMP2, STRIP2, POLR2A, TMEM263, PLEKHB2, GALNT3, CMPK1, RPL36, ARHGAP18, DHRS4L2, BRPF1, PPP1R15B, ZNF486, CLDN23, ETFRF1, HMCES, GPSM1, DMAC2L, DHRS4, BPGM, CMKLR2, COPS2, TNFSF14, DYM, THOC2, C3orf38, PKN2, DDB1, DDX17, IL17RD, COQ9, POLR2K, GPBP1L1, LIN7C, EPHA4, TMEM107, PPME1, INIP, IFT46, INTS14, PIK3C2A, CLIP4, WDR74, NUP62CL, FNTB, ZNF439, NRM, ICA1L, MAPK1, MAT2B, NET1, EBLN2, LIN54, GRB2, IP6K2, SEMA3E, RFK, PIGY, FKTN, DHX40, AHNAK, TOPORS, UEVLD, RORA, AFMID, ACADVL, CGNL1, RPL39, DYNC1LI2, AASDHPPT, TWF1, MAGT1, STAU1, ACAD8, AKTIP, ZNF266, UBXN2A, ALPK2, AP1AR, TRIM37, COG3, POLD4, PPP2R2A, ERGIC1, DIP2A, ALOX5AP, AMZ2, HMGB3, TOR1A, PMVK, LYSMD3, FASTK, HAMP, PPIG, NFATC1, GMEB1, HMGB1, PMP22, EIF4G2, RPL7, AP3M1, BANP, ARL4C, G3BP2, ZNF226, SCD5, ANKRD30B, ANXA11, CXCL16, ANKRD44, DBNDD1, DCPH1, F2R, C9orf85, DNAJC19, DSG2, IER3, APLNR, NDUFB4, FLRT3, MCMDC2, CRKL, PAG1, LAMTOR5, NUTF2, ZNF160, CCL5, DNAJC28, AEBP2, SPEN, GNA12, TNPO1, SRRM1, HNRNPU, TENT4B, DCTN3, CMTR2, ANKFY1, SLC16A9, CD46, DUSP5, SHCBP1, RPS17, HMGN3, FUT6, MIPOL1, GINM1, SUCLA2, ZNF784, VRK3, ZZZ3, CHMP3, EID2B, CFAP74, KTN1, ZXDC, ZNF627, PIP4K2A, PKIA, LCP1, UBE2H, HCCS, POLQ, PAXBP1, SPG7, SLC25A37, ATP5MJ, ENTPD4, IFT20, EIF3M, RBM47, ZC3H7A, SLC13A5, BTBD1, ALG13, CHKA, ITIH5, RBM7, CCDC91, FRY, NECTIN2, RPAIN, EEF1A1, ZHX1, CAMTA1, XTBD1, CCDC15, KPNA2, BCL2, RAB8A, ADAP2, ZNHIT6, LRRFIP1, PABPC3, VMA22, JPH2, IFIT3, F3, ATMIN, SLC35E1, ADAM17, FCMR, RETREG1, MS4A6A, IRF1, KAT2A, CSRNP1, PCNX4, MS4A7, SLF2, CCDC18, ZNF773, SELENOW, ITGA1, CD83, HSPA4, PLS3, VOPP1, RBM3, HIPK2, HAUS8, COX7C, PPP3R1, TSPAN3, SUCLG2, VSIG4, RNF146, MAP3K3, DAGLB, FAM120AOS, LLPH, SH3GLB1, CEP128, SUZ12, PRMT2, BDP1, HSPE1, LARGE1, CREB1, ZDHHC11, HOXB7, RBMS1, CLEC1B, MAX, PLA2G2D, DMWD, SLC19A2, SWI5, COX7A2L, PTPRU, ZNF705G, PEMT, ITPRIPL2, CAPRIN1, NFATC2IP, KRTAP10-11, CCT6A, ARHGAP12, POMZP3, PBX3, FARP1, MBNL1, PIK3CB, GLIS3, INTS2, VIM, ZNF37A, ZCCHC17, CSNK1A1, PTP4A2, FKBP1B, PPP2CB, SLC25A51, TDRD1, SNX13, HARS1, PTGR2, MIDN, TMLHE, SCOC, LMOD3, TMEM267, LASP1, SELENOT, SLC7A6, XAF1, COPS7B, RNF19A, ANKRD13D, MRPL57, MAP2K3, COA8, TMEM121B, RPL7L1, MSRB3, CDC14B, E2F1, JAM3, CFAP418, TAB2, USP24, COMMD6, LARP4, VTI1B, CYRIB, VIRMA, HACE1, MEDAG
Column: Table1.xlsx-Suppl_Table_3-Unnamed_7

Paper: PMC10910020
